Gene lists read by software from the paper's tables and supplementary files (Rummagene). Names were converted to human gene symbols, whatever the organism studied; row order is not kept.

Genes (63): ACKR1 AGR3 BGN BTN3A1 C14orf132 C5orf46 CDON COL14A1 COL1A2 COL21A1 COL27A1 CRIM1 DCN ECM2 ESYT2 ETV7 FAM156A FMOD GATA3 GLT8D2 GPRC5C IL11RA IL17RE ISLR ITM2A JAM3 KLF9 LYPD6B MAMDC2 MOSPD2 MXRA5 NAALADL2 NFIX NINJ1 NR1D1 NR1I3 NRN1 NTM OLFML3 PCM1 PDE4DIP POSTN PRELP PSCA RETREG1 RGMB SDC2 SYT8 TACC1 TACC2 TCTN2 UGT3A2 ZBTB20 ZNF141 ZNF260 ZNF274 ZNF320 ZNF415 ZNF43 ZNF652 ZNF677 ZNF703 ZNF880
Column: srep22745-s5.xls-b-Unnamed_30
Caption: Supplementary dataset 4

Genes (23): CNTNAP3B CXCL10 DEFB4A DIO2 FLRT3 GDA HBA2 HOXB7 IFI27 KLK6 KRT6A LCE3E LCN2 OASL RAET1G RRM2 S100A12 S100A7 SERPINB4 SPRR2A SPRR2B SPRR2D SPRR2G
Column: srep22745-s5.xls-c-Table_S4_Analysis_of_up-_and_downregulated_genes_from_the_group-wise_comparison_of_PNvsC_with_DAVID
Caption: Supplementary dataset 4

Genes (1132): A2ML1 AAGAB AARS1 AASS ABCA12 ABCC1 ABCD3 ABHD17C ABHD6 ABLIM1 ACACA ACAD8 ACOT7 ACP3 ACP5 ACP7 ACRV1 ACSL1 ACTR3 ACY1 ADAM23 ADAMDEC1 ADAP1 ADAP2 ADCK1 ADGRF1 ADGRG1 ADGRL2 ADH7 ADIPOR1 ADIPOR2 AFAP1L2 AFDN AFG1L AFTPH AGPAT4 AGTRAP AIF1 AIG1 AIM2 AK1 AKR1B10 AKR1B15 ALDH1A3 ALOX12B ALOX15B ALOXE3 ALPK1 AMMECR1 AMOTL1 AMPD3 ANGPT2 ANGPTL4 ANK3 ANKRD13C ANXA3 ANXA7 ANXA9 AP1S3 AP2S1 AP4B1 APIP APOBEC3A APOBEC3B APOL1 APOL2 APOL4 APOL6 ARAP2 ARG1 ARG2 ARHGAP32 ARHGAP40 ARHGEF18 ARID5B ARL11 ARRDC1 ARSF ASL ASPM ATG4A ATG9B ATOSA ATP11B ATP12A ATP13A4 ATP1B1 ATP2C1 ATP6V1B2 ATP6V1C2 ATP6V1H ATR AURKC B3GNT5 B9D1 BAK1 BAZ2B BCKDHA BCKDK BCL2A1 BCL2L1 BCO2 BDH1 BDKRB2 BDNF BLZF1 BORA BPIFC BRCA1 BRMS1L BTBD3 BTF3 C12orf56 C17orf67 C1QC C1orf54 C3orf70 C4orf33 C4orf46 C6orf132 C6orf15 C7orf57 CA6 CACNB4 CALML3 CAMK2G CAMP CAP2 CAPN1 CARD14 CARD18 CARD6 CARHSP1 CASP1 CASP10 CASP14 CASP5 CASP8 CBR3 CCAR1 CCDC18 CCDC60 CCDC69 CCDC85C CCDC9 CCL20 CCL3 CCL4 CCL8 CCNB1 CCNB2 CCNE1 CCR7 CD14 CD2 CD274 CD2BP2 CD36 CD47 CD68 CDC25C CDC42 CDC45 CDC50A CDC6 CDH26 CDH3 CDK2AP1 CDK5RAP1 CDKN3 CEACAM5 CEACAM6 CEBPG CENPE CENPN CERS3 CFB CFLAR CH25H CHAC1 CHAC2 CHI3L1 CHI3L2 CHRNA9 CHURC1-FNTB CIAPIN1 CISD2 CKAP2L CLCA2 CLCN3 CLDN17 CLDN7 CLEC7A CLIP1 CLPX CLSPN CMAS CMKLR2 CNDP2 CNEP1R1 CNFN CNGB1 CNN3 CNNM4 CNST CPA4 CPEB4 CPPED1 CPT1C CRABP2 CREBZF CREG1 CREM CRISP3 CRNN CROT CRYL1 CSGALNACT1 CSNK1A1 CST7 CSTA CTH CTNND1 CTNS CTPS1 CTSA CTSB CTSC CTSD CTSL CUL2 CWH43 CXCL1 CXCL10 CXCL11 CXCL13 CXCL17 CXCL8 CXCL9 CXCR1 CXCR2 CXCR4 CXCR6 CYB5R2 CYBB CYLD CYP2C18 CYP2E1 CYP4F2 CYP4F22 CYP4F8 CYRIB DCTN5 DCUN1D1 DCUN1D3 DDAH2 DDIAS DDX21 DDX3Y DDX60 DDX60L DEFB4A DENND2D DEPDC1B DERL1 DHCR7 DHRS4 DHRS4L2 DHRS9 DIO2 DKK4 DLGAP5 DNAJB11 DNAJC15 DNAJC3 DNAJC5 DNASE1L2 DNASE1L3 DNMT1 DNPEP DOCK8 DOCK9 DOP1B DSC2 DTX3L DUOXA1 DUSP18 DYNLL1 E2F6 EAF2 ECHDC1 EEA1 EEF1G EHF EIF1AY EIF2B1 EIF4E EIF4G3 EIF5B EIF6 ELF3 ELF5 ELK3 ELOVL3 ELOVL4 ELOVL5 EMB ENDOU ENKUR ENTPD7 EPB41L3 EPB41L5 EPG5 EPGN EPHA4 EPHX3 EPN3 EPOP EPS8L1 ERCC1 EREG ERMARD ERO1A ERV3-1 ESPL1 ESYT3 ETHE1 EXOC3 EYA2 F12 FABP5 FAM110C FAM111B FAM217B FAM43A FAM43B FANCB FASTKD1 FAXDC2 FBXO45 FBXO6 FBXW11 FCGR3A FCHO2 FCHSD1 FECH FEN1 FETUB FFAR2 FIGNL1 FIRRM FKBP15 FKBP9 FKBPL FLVCR2 FMO2 FOSL1 FOSL2 FPR1 FPR3 FRMPD1 FURIN FUT2 FUT3 FXN FXYD5 G6PD GABPA GABRA4 GALE GALNT6 GART GBA1 GBA2 GBP1 GBP3 GBP4 GBP5 GBP6 GDA GDPD3 GFM1 GFOD2 GGH GID8 GJB2 GJB6 GK GLB1L3 GLUL GM2A GNPNAT1 GOLGA4 GPR137B GPR15LG GPR183 GPR68 GPSM1 GPX2 GPX3 GRAMD1C GRB2 GRHL1 GSDMA GTF2E1 GTPBP2 GULP1 GZMA GZMB H1-1 H2AX H2BC11 H2BC18 H2BC9 H3C1 H3C3 H4C16 HAL HARBI1 HAS3 HBEGF HCAR3 HDAC1 HEATR5A HELZ2 HENMT1 HEPHL1 HERC6 HHLA2 HJURP HK2 HM13 HMGB3 HMGCR HMGN5 HMMR HMOX1 HMOX2 HNRNPA3 HNRNPL HOMER2 HOXB7 HOXD11 HPSE HSD17B2 HSPA13 HSPA4 HSPA4L HSPA5 HTATIP2 HTR3A HYAL4 HYKK HYOU1 ID1 IDH3A IDO1 IFI27 IFI44 IFI44L IFI6 IFIH1 IFIT1 IFIT2 IFIT3 IFIT5 IFITM1 IFITM10 IFNG IFRD1 IGFBP3 IGFL1 IKBKE IL17A IL17F IL19 IL1B IL1RN IL22RA2 IL23A IL26 IL36A IL36B IL36G IL36RN IL4R IL7R ILRUN INA INHBA INPP4B INTS13 IPPK IRAK2 IRF7 ISG15 ISG20 ITGAM ITPRID1 IVL JMJD7 JMJD7-PLA2G4B JMY JPT1 KATNB1 KCNJ15 KCNK6 KCTD4 KIAA0513 KIAA1217 KIF20B KIF23 KIF2C KLHL12 KLHL21 KLK10 KLK11 KLK13 KLK6 KLK8 KLK9 KLRB1 KNSTRN KPNA2 KRT16 KRT17 KRT37 KRT6A KRT6B KRT6C KRT7 KRT73 KRT75 KRT78 KRT79 KRTDAP KYNU LAIR2 LAMP2 LAMP3 LARP1 LCE2D LCE3A LCE3C LCE3D LCE3E LCN2 LINS1 LIPA LIPM LMO7 LNX1 LPXN LRATD1 LRG1 LRP10 LRRC20 LRRC61 LRRC8B LRTOMT LTF LYAR LYN LYPD5 LZTR1 MAD2L1 MANF MANSC1 MAP1LC3A MAP1LC3B MAPK14 MAPK3 MAPK6 MAPK8 MAPRE1 MARCHF5 MAST4 MCL1 MCTS1 MDM2 ME1 MEAK7 MECOM MED1 MELK MFHAS1 MFSD2B MFSD8 MGST1 MIA2 MID1 MIEN1 MINK1 MINPP1 MIS18BP1 MKNK1 MMP1 MMP12 MMP9 MNMIP1 MPHOSPH10 MPHOSPH6 MPI MPV17L2 MPZL2 MPZL3 MREG MRPL35 MRPL42 MRPS33 MRS2 MSH3 MSTO1 MTBP MTF1 MTFR2 MTMR6 MTO1 MUCL1 MX1 MX2 MXD1 MYDGF MYL12B MYO5A MYZAP N4BP1 NAA50 NABP1 NADSYN1 NAMPT NANS NASP NAV3 NCCRP1 NCF2 NCK1 NCOA7 NDC80 NDP NDRG4 NDUFC1 NDUFC2 NDUFS7 NES NEU2 NFE2L3 NFKBIZ NIPA2 NIPAL2 NLRP10 NLRX1 NOD2 NOP14 NOP56 NPR2 NPR3 NQO1 NRBF2 NRG4 NSF NT5C3A NUDT4 OAS1 OAS2 OAS3 OASL OCLN OLFM1 OTUB2 P2RY11 P4HB PACC1 PADI1 PAEP PAFAH1B1 PANK1 PAQR5 PARP14 PARP4 PARP9 PARPBP PCCB PCDH1 PCID2 PCLAF PCP4L1 PDIA3 PDIA6 PDXK PEDS1-UBE2V1 PFKFB2 PGAM2 PGAP2 PGD PGGT1B PGK1 PGLYRP4 PGM2 PHACTR4 PI3 PI4K2A PIGA PIGO PIK3C3 PIM1 PLA2G2F PLA2G3 PLA2G4D PLA2G4E PLA2G7 PLAGL2 PLAT PLAUR PLBD1 PLCD1 PLCG1 PLCG2 PLD2 PLEK PLGRKT PLIN5 PLK2 PLS1 PLSCR1 PML PNLIPRP3 PNO1 PNP PNPLA1 POLB POLE2 POLR3G PON2 PPARD PPIF PPIG PPIL1 PPP1CB PPP1R21 PPP2CA PPP2R1B PPP2R2A PPT2 PRDM1 PRELID3B PROCR PRORP PRPF38B PRPF40A PRR11 PRR9 PRRC2C PRSS22 PRSS27 PRSS53 PSG2 PSMA4 PSMA6 PSMB10 PSMB5 PSMC5 PSMD1 PSMD2 PSMD3 PTAFR PTPN22 PTPRB PTPRE PUSL1 PWWP2A PYDC1 PYGL QSOX1 R3HCC1L RAB24 RAB29 RAB31 RAB4A RAB5A RAB5IF RAB6A RABIF RAC2 RAET1E RAET1G RAET1L RASA4 RASAL1 RASAL2 RASSF1 RASSF5 RBBP6 RBM25 RBM47 RBM8A RCBTB2 RCC1 RDH16 REEP4 RELCH RER1 RGS1 RGS14 RGS20 RHCG RHEX RIDA RIGI RIOX2 RMDN2 RMND5A RND1 RNF111 RNF139 RNF2 RNF222 RNF223 RNF31 RPA1 RPIA RPL17 RPL34 RPL37 RPL7A RPL9 RPRD1A RPS4Y1 RPS6KA4 RPTN RRBP1 RRM2 RSAD2 RTN4 RTP4 S100A12 S100A2 S100A7 S100A7A S100A8 S100A9 S100P SAA1 SACK1A SACK1D SAMD15 SAMD9 SAMHD1 SAMSN1 SASS6 SCD SCLT1 SCLY SCNN1D SCNN1G SCO2 SCYL2 SDR42E1 SDR9C7 SEC11C SEC14L1 SEC14L2 SEC23B SEC61A1 SEL1L SEMA4B SERPINA1 SERPINA3 SERPINA9 SERPINB1 SERPINB13 SERPINB3 SERPINB4 SERPINB7 SERPINB9 SESN2 SETD9 SF3B3 SFI1 SFXN5 SGK1 SGK2 SGO1 SGO2 SH2D4A SH3BGRL2 SH3KBP1 SHOC1 SIAH1 SIPA1L2 SLAMF7 SLC11A2 SLC15A1 SLC16A10 SLC16A6 SLC19A2 SLC19A3 SLC23A2 SLC25A37 SLC25A44 SLC26A9 SLC27A4 SLC28A3 SLC2A9 SLC35A4 SLC35D4 SLC38A1 SLC39A6 SLC4A11 SLC5A1 SLC6A14 SLC71A1 SLC7A11 SLC7A5 SLC7A8 SLFN5 SMC1A SMC4 SMIM13 SMOX SMPD1 SMPD3 SMPDL3B SNAP29 SNX13 SNX20 SNX29 SOD2 SOX7 SP110 SPACA4 SPAG17 SPAG5 SPATA6L SPC25 SPHK1 SPIDR SPIN4 SPINK6 SPINK7 SPNS2 SPP1 SPRR1A SPRR1B SPRR2A SPRR2B SPRR2D SPRR2E SPRR2F SPRR2G SPRR3 SPRR4 SPTLC2 SRD5A3 SRGN SRP68 SRSF6 SRXN1 SS18 SSX1 ST6GALNAC1 STARD10 STARD4 STAT1 STAT2 STAT3 STEAP1B STEAP3 STEAP4 STN1 STPG1 STS STX4 STXBP6 SUCO SUMO3 SUPT7L SURF4 SYK SYTL1 TAGLN3 TANGO6 TC2N TCAF2 TCEAL9 TCN1 TCP11L2 TDP2 TET2 TEX2 TGFA TGM1 TGM3 TGM6 THAP9 TIAM1 TIFAB TIGAR TIPIN TLR2 TM4SF1 TM4SF19 TM7SF2 TM9SF4 TMC5 TMCC1 TMED5 TMEM123 TMEM125 TMEM165 TMEM171 TMEM185A TMEM237 TMEM33 TMEM45B TMEM86A TMPRSS11D TMPRSS13 TMPRSS4 TMSB4Y TMT1A TMTC3 TNFAIP8 TNFRSF21 TNFSF10 TNIP1 TNIP3 TNPO1 TOP1 TPST2 TPT1 TPX2 TRAF3IP2 TRAM1 TREM1 TREX2 TRIM21 TRIM22 TRIM38 TRIM5 TRIM69 TROAP TRPS1 TRPV3 TSGA10 TSLP TSPAN6 TST TTC39A TTC39B TTK TWF1 TXNRD1 TYMP UACA UBA6 UBE2C UBE2D3 UBE2E2 UBE2F UBE2G1 UBE2H UBE2I UBE2L6 UBE2M UEVLD UGCG UGP2 UGT1A7 UGT1A8 ULBP2 ULK3 UNC93A UPP1 USO1 USP18 USP2 USP38 USP6NL UTY VAPA VASN VDAC1 VEGFA VMA21 VMO1 VN1R2 VNN1 VSIG10L VSNL1 VTI1A VWA3A VWF WARS1 WASL WDFY2 WDR1 WDR45 WDR53 WFDC12 WNT5A WRAP73 WWTR1 XAF1 XDH XKRX YIF1B YIPF2 YOD1 YWHAZ ZC3H12A ZC3H13 ZDHHC1 ZDHHC13 ZDHHC21 ZFAND2A ZFAND6 ZMAT2 ZMPSTE24 ZNF17 ZNF267 ZNF410 ZNF426 ZNF589 ZNF607 ZNF763 ZNF790 ZNF800 ZSCAN31 ZSCAN5A ZSWIM4 ZWILCH
Column: srep22745-s5.xls-d-Table_S4_Analysis_of_upregulated_genes_from_the_group-wise_comparison_of_PLvsC_with_DAVID; srep22745-s5.xls-k-Unnamed_42
Caption: Supplementary dataset 4

Genes (658): AAGAB AARS1 ABCA12 ABCC1 ABCD3 ABHD6 ACP3 ACP7 ACY1 ADAM23 ADAMDEC1 ADAP1 ADAP2 ADCK1 ADGRF1 ADGRG1 ADGRL2 AFG1L AFTPH AGTRAP AIG1 AK1 ALOX12B ALOX15B ALOXE3 ALPK1 AMOTL1 ANGPT2 ANGPTL4 AP1S3 AP2S1 APIP APOBEC3A APOBEC3B APOL2 APOL4 APOL6 ARAP2 ARID5B ARL11 ATG4A ATG9B ATP11B ATP12A ATP13A4 ATP1B1 ATP2C1 ATP6V1B2 ATP6V1C2 ATP6V1H ATR AURKC B3GNT5 BAZ2B BCKDK BCL2A1 BDKRB2 BTF3 C17orf67 C1orf54 CALML3 CAMK2G CARD6 CASP1 CASP10 CASP14 CASP5 CASP8 CBR3 CCL20 CCL3 CCL4 CCL8 CCNB1 CCNB2 CCR7 CD2 CD274 CD47 CD68 CDC42 CDC45 CDC50A CDC6 CDH26 CDH3 CEACAM5 CEACAM6 CENPE CENPN CFB CFLAR CH25H CHRNA9 CIAPIN1 CISD2 CLCA2 CLDN17 CLDN7 CLIP1 CMKLR2 CNDP2 CNEP1R1 CNFN CNNM4 CNST CPA4 CPEB4 CPPED1 CPT1C CREBZF CREM CRISP3 CRNN CSNK1A1 CST7 CSTA CTSA CTSB CTSC CTSD CTSL CWH43 CXCL1 CXCL10 CXCL11 CXCL13 CXCL17 CXCL8 CXCL9 CXCR1 CXCR2 CXCR4 CXCR6 CYLD CYP2C18 CYP2E1 CYP4F2 CYP4F22 CYP4F8 DCTN5 DCUN1D1 DDX21 DDX3Y DDX60 DDX60L DEFB4A DERL1 DHRS4 DHRS4L2 DHRS9 DLGAP5 DNAJC15 DNAJC3 DNPEP DOCK8 DSC2 DTX3L DUOXA1 E2F6 EAF2 EHF EIF5B ELF3 ELF5 ELK3 ELOVL3 ELOVL4 ELOVL5 EMB ENDOU ENTPD7 EPHA4 EPHX3 ERMARD ESYT3 ETHE1 F12 FAM110C FASTKD1 FAXDC2 FBXO45 FBXO6 FBXW11 FCGR3A FETUB FFAR2 FIGNL1 FKBP9 FKBPL FLVCR2 FMO2 FOSL2 FPR1 FPR3 FUT2 FUT3 FXYD5 GABPA GABRA4 GALNT6 GBA1 GBP1 GBP3 GBP4 GBP5 GBP6 GDA GDPD3 GFM1 GFOD2 GK GLUL GPR137B GPR15LG GPR183 GPR68 GPSM1 GRAMD1C GRHL1 GSDMA GTF2E1 GTPBP2 GZMA GZMB H1-1 H2AX H2BC11 H2BC18 H2BC9 H4C16 HARBI1 HAS3 HELZ2 HEPHL1 HERC6 HHLA2 HJURP HK2 HM13 HMGN5 HMOX2 HNRNPA3 HNRNPL HPSE HSD17B2 HSPA13 HSPA4 HSPA4L HTR3A HYOU1 ID1 IFI27 IFIH1 IFIT1 IFIT2 IFIT3 IFIT5 IFITM1 IGFL1 IKBKE IL17A IL1RN IL23A INA IPPK IRAK2 IRF7 IVL KATNB1 KCNJ15 KCNK6 KCTD4 KIF20B KIF23 KIF2C KLHL12 KLHL21 KLK10 KLK11 KLK13 KLK6 KLK8 KLK9 KLRB1 KRT17 KRT37 KRT6A KRT6B KRT6C KRT7 KRT73 KRT75 KRT78 KRT79 KRTDAP LAIR2 LAMP3 LCE2D LCE3A LCE3C LCE3D LCE3E LCN2 LIPM LNX1 LPXN LRG1 LRP10 LRRC20 LRRC8B LYAR LYPD5 LZTR1 MAD2L1 MANF MANSC1 MAP1LC3A MAP1LC3B MAPK14 MAPK3 MAPK6 MAPK8 MAPRE1 MARCHF5 MAST4 MECOM MELK MFHAS1 MFSD8 MIA2 MID1 MINK1 MKNK1 MMP1 MMP12 MMP9 MPHOSPH10 MPHOSPH6 MPI MPV17L2 MPZL2 MPZL3 MRPL35 MRPL42 MRPS33 MRS2 MTBP MTF1 MUCL1 MX1 MX2 MXD1 MYDGF MYL12B NADSYN1 NDC80 NDUFC1 NDUFC2 NES NFE2L3 NIPA2 NIPAL2 NLRP10 NLRX1 NOP14 NOP56 NPR3 NRG4 OAS1 OAS2 OAS3 OASL OCLN OLFM1 OTUB2 P2RY11 PACC1 PAEP PANK1 PAQR5 PCCB PCDH1 PDXK PEDS1-UBE2V1 PGAP2 PGK1 PI3 PIGA PIGO PIK3C3 PIM1 PLA2G2F PLA2G3 PLA2G4D PLA2G4E PLA2G7 PLAGL2 PLAT PLBD1 PLGRKT PLK2 PLS1 PNLIPRP3 PNO1 PPIL1 PPT2 PRDM1 PROCR PRPF38B PRPF40A PRSS22 PRSS27 PSG2 PSMA4 PSMA6 PSMB10 PSMB5 PSMC5 PSMD1 PSMD2 PSMD3 PTAFR QSOX1 RAB24 RAB29 RAB31 RAB4A RAB5A RAB6A RABIF RAC2 RAET1E RAET1G RAET1L RASA4 RASAL1 RASSF5 RBBP6 RBM25 RBM47 RBM8A RCC1 RDH16 REEP4 RER1 RGS14 RHCG RHEX RIGI RIOX2 RMDN2 RND1 RNF111 RNF139 RNF222 RNF31 RPL17 RPL34 RPL37 RPL7A RPL9 RPS4Y1 RPS6KA4 RPTN RRBP1 RTP4 S100A12 S100A2 S100A7 S100A7A S100A8 S100A9 S100P SACK1D SASS6 SCD SCNN1D SCNN1G SCO2 SCYL2 SDR42E1 SDR9C7 SEC11C SEC14L2 SEC23B SEC61A1 SEL1L SEMA4B SERPINA3 SERPINA9 SERPINB1 SERPINB13 SERPINB3 SERPINB4 SERPINB7 SERPINB9 SF3B3 SFI1 SFXN5 SGK1 SGK2 SGO1 SGO2 SLAMF7 SLC15A1 SLC16A10 SLC16A6 SLC19A2 SLC19A3 SLC23A2 SLC25A37 SLC25A44 SLC27A4 SLC2A9 SLC38A1 SLC39A6 SLC4A11 SLC5A1 SLC6A14 SLC71A1 SLC7A11 SLC7A5 SLC7A8 SLFN5 SMC1A SMC4 SNX13 SNX20 SNX29 SOX7 SP110 SPACA4 SPAG5 SPC25 SPINK6 SPINK7 SPNS2 SPRR1A SPRR1B SPRR2A SPRR2B SPRR2D SPRR2E SPRR2F SPRR2G SPRR3 SPRR4 SPTLC2 SRD5A3 SRP68 SRXN1 ST6GALNAC1 STARD4 STAT2 STEAP3 STEAP4 STXBP6 SUCO SUMO3 SURF4 TANGO6 TET2 TEX2 TGM1 THAP9 TIPIN TM4SF1 TM4SF19 TM7SF2 TM9SF4 TMC5 TMCC1 TMED5 TMEM123 TMEM125 TMEM165 TMEM171 TMEM185A TMEM33 TMEM45B TMEM86A TMPRSS11D TMPRSS13 TMPRSS4 TMTC3 TNFAIP8 TNFRSF21 TPST2 TPX2 TRAM1 TREM1 TREX2 TRIM21 TRIM22 TRIM38 TRIM5 TRIM69 TRPS1 TRPV3 TSLP TSPAN6 TTC39A TTC39B TTK UBA6 UBE2C UBE2D3 UBE2E2 UBE2F UBE2G1 UBE2H UBE2L6 UBE2M UEVLD ULBP2 ULK3 UNC93A USP18 USP2 USP38 UTY VAPA VASN VMA21 VN1R2 VSNL1 VWA3A WARS1 WDFY2 WDR1 WDR53 WFDC12 XAF1 XKRX YIF1B YIPF2 YOD1 ZC3H12A ZC3H13 ZDHHC1 ZDHHC21 ZFAND2A ZFAND6 ZMAT2 ZNF17 ZNF267 ZNF410 ZNF426 ZNF589 ZNF607 ZNF763 ZNF790 ZNF800 ZSCAN31 ZSCAN5A ZSWIM4 ZWILCH
Column: srep22745-s5.xls-d-Unnamed_30
Caption: Supplementary dataset 4

Genes (1314): AAMDC ABCA5 ABCA6 ABHD6 ABI2 ABI3BP ACKR1 ACKR3 ACOT1 ACSS1 ACTR1B ACVR2A ADAM33 ADCY2 ADD3 ADGRA2 ADGRG6 ADH1B ADNP ADNP2 ADRB2 AEBP1 AFF1 AGO4 AGR3 AHNAK AHNAK2 AHR AIF1L AJUBA AK4 AKAP13 ALAD ALDH3A1 ALDOC ALG13 AMPD2 ANGPTL1 ANGPTL5 ANK2 ANKH ANKIB1 ANKRD10 ANKRD33B ANKRD36 ANKRD36B ANKRD50 ANO1 ANO6 ANO9 ANP32A ANTXR1 AP1B1 AP2B1 APBB2 APC APCDD1 APOC4 APOD APOE APOOL APPBP2 AQP9 ARFIP1 ARHGAP12 ARHGAP19 ARHGAP26 ARHGEF10 ARHGEF26 ARHGEF28 ARHGEF7 ARID1A ARID1B ARL4D ARL6IP5 ARL6IP6 ARMC10 ARMCX1 ARPC4-TTLL3 ARRDC2 AS3MT ASH1L ASPA ATF7 ATG12 ATL2 ATP13A5 ATP2B1 ATP2B4 ATP6AP1 ATRN ATXN1 ATXN7 AXIN2 BACH1 BAG1 BAIAP2L1 BAP1 BARD1 BBOX1 BBS1 BBS2 BCAP29 BCL11A BCL11B BCL2L13 BCL6 BCL9 BEX5 BGN BHLHE41 BICRAL BMPR2 BRD10 BRD3 BRF2 BRI3 BRWD3 BTBD16 BTBD7 BTC BTG1 BTN3A1 C10orf67 C11orf52 C11orf68 C14orf132 C1QTNF9B C1RL C1orf21 C21orf91 C2orf68 C3 C5orf46 C8orf44-SGK3 CA12 CA13 CA2 CAB39L CABLES1 CACNA1H CACNB1 CACNB4 CADM1 CAMK2G CAPN11 CASC3 CAT CAV1 CAV2 CAVIN1 CBFA2T2 CBR4 CBX5 CBX6 CBX7 CC2D1B CCDC127 CCDC14 CCDC50 CCDC80 CCL13 CCL27 CCN5 CCND1 CCND3 CCNY CD109 CD1A CD207 CD248 CD276 CD4 CD59 CD63 CDC42BPA CDC42EP3 CDC42EP4 CDCA7L CDHR1 CDK2 CDK6 CDON CDR2 CELF1 CELF2 CENPB CEP104 CEP112 CEP126 CES1 CFAP300 CFAP44 CFD CFH CHD3 CHD9 CHP2 CHSY1 CIART CIC CIMIP2B CIRBP CKB CLDN1 CLDN23 CLDN8 CLEC2A CLEC3B CLOCK CLSTN1 CLU CMTM4 CNGA1 CNIH4 CNPPD1 CNPY4 CNTROB COBL COG5 COL12A1 COL14A1 COL17A1 COL18A1 COL1A1 COL1A2 COL21A1 COL27A1 COL3A1 COL5A1 COL5A3 COL6A1 COL6A2 COL6A3 COMMD2 COQ7 COQ8A COX15 COX19 COX7A1 CPNE3 CPQ CPXM2 CRABP1 CRBN CREB1 CREB5 CREBBP CREBL2 CREBZF CRIM1 CRIP1 CRIP2 CROCC CRTAP CRTC3 CRY2 CSF1R CSTPP1 CTBP2 CTDSP1 CTDSP2 CTDSPL CTNND1 CTPS2 CTSF CTSK CUL4B CUTA CXADR CXCL12 CXCL14 CYB561A3 CYB5B CYB5R3 CYBC1 CYBRD1 CYP26B1 CYP2J2 CYP39A1 CYP3A5 CYP4B1 CYP4F12 DAAM1 DAP DCAF16 DCAF4 DCAKD DCBLD2 DCN DCP1A DCT DCUN1D1 DDAH1 DDHD2 DDX11 DDX17 DDX39B DDX5 DDX51 DEF8 DEFA6 DENND11 DENND4B DHX15 DIP2A DIP2C DIRAS2 DIRAS3 DIS3L DKK2 DKK3 DLG2 DMD DMTN DNAJB2 DNAJB4 DNAJC24 DNAJC27 DNM1 DNMBP DPT DPYSL2 DPYSL3 DSE DST DSTYK DUSP1 DVL1 ECM2 EDEM2 EDIL3 EEF2 EEF2K EFNA3 EFNA5 EFNB3 EGFR EHD2 EID1 EIF1AX EIF4EBP3 ELK4 ELMO2 ELMOD2 ELN EMC1 EMX2 EP400 EPB41L2 EPB41L4B EPHB6 EPM2AIP1 EPN2 EPPK1 ERBB4 ERP44 ESPN ESYT2 ETFBKMT ETNK1 ETV5 ETV7 EVI5 EXPH5 F10 F13A1 F2R F2RL1 F3 FAM107A FAM107B FAM117A FAM13A FAM153A FAM156A FAM221A FAM234B FAM3C FAM76A FAM91A1 FANCF FAR1 FAT2 FBL FBLN1 FBLN5 FBXL16 FBXL3 FBXO11 FBXO31 FBXO32 FBXO44 FBXW2 FBXW7 FCER1A FCGBP FCGRT FGFBP2 FGFR3 FGGY FGL2 FHIP1B FHL3 FIBIN FILIP1L FIZ1 FKBP5 FKBP9 FLII FLNB FLRT3 FMOD FN1 FNDC3A FNIP2 FOS FOXJ2 FOXN3 FOXO1 FOXQ1 FPGT FRMD4A FSTL1 FTO FUT8 FXR1 FXYD6-FXYD2 G3BP2 GAB2 GAL3ST4 GALK2 GALT GAN GAS1 GAS2L1 GAS6 GATA3 GATM GCC1 GDPD2 GEMIN4 GFRA1 GGA2 GJB4 GLCCI1 GLG1 GLI3 GLMP GLT8D2 GMNN GNAL GNB4 GNPTAB GNS GOPC GPC1 GPC2 GPM6B GPR155 GPRC5C GSK3B GSPT1 GSR GSTA3 GSTM1 GSTM2 GSTM3 GSTM5 GSTT1 GTF3C1 GUK1 H1-10 H6PD HACD3 HAUS7 HBA2 HBB HDAC7 HECTD4 HELZ HERC3 HERPUD2 HGSNAT HIF1AN HIP1 HIVEP2 HIVEP3 HLA-DQB2 HLA-DRB1 HLA-DRB5 HLF HMGB1 HMGN3 HNRNPD HNRNPDL HNRNPF HNRNPU HNRNPUL1 HNRNPUL2 HOPX HPF1 HPGDS HS1BP3 HSD11B1 HSD17B13 HSPA1L HSPA2 HSPB3 HSPG2 ID3 ID4 IDS IFT122 IFT27 IGF1R IGFBP5 IGIP IGSF8 IKZF2 IL11RA IL16 IL17RE IL18 IL1RAP IL20RA IL33 IL34 IL37 IL7 IMMP2L INO80B INPP5A INPP5B INSIG2 INSR INSYN2A INTU IRAK4 IRF2BP2 IRS2 IRX3 ISLR ITGA2 ITGAV ITIH5 ITM2A ITM2C ITPKB ITPR2 ITPRIPL2 JADE2 JAG1 JAG2 JAK1 JAM3 JDP2 JRK JRKL JUND KANK1 KANSL1 KCNJ13 KCTD12 KCTD18 KCTD20 KDF1 KDM3B KDM5A KHNYN KIAA0040 KIAA1143 KIAA1671 KIT KLF11 KLF13 KLF2 KLF4 KLF5 KLF6 KLF8 KLF9 KLHDC10 KLHL24 KLHL42 KLHL8 KLK1 KMT2A KPNA4 KREMEN2 KRI1 KRT15 KRT31 KRT77 LAMA3 LAMA5 LAMB1 LAMB2 LAMB4 LAMC1 LAMC2 LAMTOR4 LANCL1 LARS1 LASP1 LBH LCE5A LDAF1 LDB1 LDLRAD3 LENG9 LFNG LGALS1 LGI3 LGR4 LIF LIMA1 LIMD1 LMCD1 LNPK LOX LPP LRIG1 LRP4 LRPPRC LRRFIP2 LSP1 LSS LST1 LTBP4 LUC7L2 LY6K LY75-CD302 LY86 LYNX1 LYPD6B LYSMD4 LYST MAF MAFB MAGED1 MAGED2 MAGEH1 MAGI1 MAMDC2 MAML2 MAN1A1 MAN2A1 MAN2A2 MAP1B MAP3K14 MAPKBP1 MAPRE3 MAPT MAT1A MBD4 MBNL2 MCC MCF2L MDM4 MECP2 MEF2A MEGF6 MEGF9 MET METTL8 MFAP4 MFSD8 MGME1 MIA MICAL2 MICOS10-NBL1 MIGA1 MINDY2 MITF MKLN1 MLH3 MLXIP MMP14 MMP19 MMP2 MMP28 MOSPD2 MPHOSPH8 MPRIP MRC2 MRFAP1L1 MRNIP MRPL19 MRPL30 MSL1 MSMB MT1G MT1H MT1X MT4 MTMR10 MTMR9 MTR MXD4 MXRA5 MXRA7 MXRA8 MYADM MYCL MYEOV MYH14 MYH3 NAALADL2 NAB1 NBPF10 NCOA4 NCOR2 NDE1 NDFIP1 NDFIP2 NEK11 NENF NEO1 NEURL1B NEUROD2 NF1 NFAT5 NFATC3 NFIA NFIB NFIC NFIX NID1 NINJ1 NINJ2 NIPAL1 NIPAL3 NISCH NLRP1 NME3 NNMT NOP53 NOTCH3 NPHP3 NPTN NPY1R NR1D1 NR1I3 NR2C2 NR3C1 NRBP2 NRM NRN1 NT5E NTM NTRK2 NUAK1 NUB1 NUBP2 NUCKS1 NUMA1 NUP43 NVL ODF2 OGA OLFM2 OLFML1 OLFML2A OLFML3 OMD OPA3 OPTN ORAI1 ORAI3 OSBPL6 OSBPL8 OTUD1 OTULIN P4HTM PABIR1 PAG1 PAK2 PALM2AKAP2 PAMR1 PAN3 PATJ PCARE PCDH7 PCGF5 PCM1 PCSK2 PCYOX1 PDE4DIP PDGFC PDGFRA PDGFRB PDGFRL PDK1 PDP2 PDZD2 PER1 PER3 PGAP1 PHC2 PHC3 PHF10 PHF20L1 PHF3 PHIP PHLDB1 PHYHD1 PHYHIP PHYKPL PIK3C2G PIK3IP1 PIK3R1 PIP4K2B PISD PJA2 PJVK PKD1 PLAAT4 PLAC1 PLD1 PLEC PLEKHA1 PLEKHG5 PLLP PLPP1 PLPP3 PLXNA2 PLXNA3 PM20D2 PMEPA1 PMP22 PNRC1 POFUT2 POGK POGZ POSTN POU3F1 PPARA PPFIBP1 PPFIBP2 PPM1A PPM1M PPOX PPP1R12A PPP1R13L PPP1R16A PPP2R3A PPP2R5A PPP2R5C PPP2R5E PRELP PREPL PRKAB2 PRKCB PRKD3 PRMT2 PRODH PRRC2B PSAPL1 PSCA PSD3 PTAR1 PTER PTGDS PTGR3 PTK2B PTN PTP4A2 PTPN14 PTPN21 PTPN3 PTPN6 PTPRS PTPRU PUM1 PUM2 PURA QKI QRICH1 QSOX2 QTRT2 R3HDM2 RAB11FIP3 RAB11FIP4 RAB3GAP2 RABEP1 RABGAP1L RAD23A RAD54L2 RAI14 RASAL2 RAVER1 RBBP4 RBBP7 RBBP9 RBFOX2 RBL2 RBM26 RBM33 RBM4 RBM41 RBMX RBPJ RCN3 REEP3 RELL1 RERE RETREG1 RETREG2 RFX2 RGL1 RGMB RGS12 RHEBL1 RHOB RHOBTB3 RHOC RHOT1 RIF1 RIN1 RIPK1 RMDN1 RNASE4 RNASEH2C RNF141 RNF24 RNF4 RNPS1 ROR2 RORA RORC RPL10 RPL12 RPL13 RPL15 RPL18 RPL3 RPL30 RPL36A RPL7 RPL8 RPL9 RPLP1 RPLP2 RPRD1A RPS10-NUDT3 RPS11 RPS20 RPS23 RPS3A RPS4X RRAS RRP1B RRP7A RSBN1L RTCA RTL10 RTN4 RUFY3 RUNDC1 RXRA RYBP S100A3 SAP30L SAPCD1 SAV1 SBF2 SBNO1 SCAF11 SCAP SCARA3 SCARA5 SCARB1 SCARB2 SCEL SDC2 SDC4 SECISBP2 SELENOI SELENOM SELENOP SENP6 SEPTIN10 SERP1 SERPINA12 SERPINB6 SERPINB7 SERPINF1 SERPINH1 SETD2 SETX SFRP2 SFXN3 SGCA SGCE SGMS1 SGPL1 SGPP1 SH3BP2 SH3D19 SH3GLB1 SH3RF2 SH3YL1 SIK1 SKAP2 SKI SLA SLC12A2 SLC12A7 SLC16A5 SLC18A2 SLC22A5 SLC25A29 SLC25A36 SLC26A2 SLC27A1 SLC27A3 SLC29A1 SLC2A4RG SLC35B2 SLC35D1 SLC35F6 SLC38A1 SLC47A1 SLC48A1 SLC66A3 SLC68A1 SLC6A6 SLC8A1 SLCO2A1 SLCO3A1 SLITRK6 SMAD1 SMAD2 SMAD3 SMAD4 SMAD5 SMARCD1 SMC5 SMG1 SMIM14 SMO SNCG SNRK SNRNP70 SNRPN SNTB2 SNX1 SNX13 SNX18 SNX24 SOD3 SORBS1 SORBS3 SOS2 SOX4 SOX6 SP3 SPAG1 SPARC SPARCL1 SPATA13 SPATA18 SPATA7 SPATS2 SPICE1 SPON1 SPON2 SPOP SPOUT1 SPRY1 SPSB1 SPTBN1 SREBF2 SRGAP2 SRGAP2B SRGAP3 SRPK2 SRRM2 SSPN ST6GAL1 ST6GALNAC2 ST7L STAM2 STAR STARD13 STK17B STMN2 SUDS3 SUMO3 SUN1 SUZ12 SYNCRIP SYNE1 SYNE2 SYNGR1 SYT8 TAC1 TACC1 TACC2 TAF3 TANC1 TASOR TBC1D4 TBC1D5 TBL1X TBL1XR1 TCEAL1 TCF12 TCF3 TCF4 TCF7L2 TCTN2 TEF TENT5A TFAP2A TFDP2 TGFBI TGFBR2 TGFBR3 TGIF1 TGOLN2 THAP12 THOC2 THSD4 THTPA THUMPD1 TIA1 TIAL1 TIMP1 TIMP2 TIMP3 TINCR TLE4 TLE5 TLN1 TM7SF3 TM9SF3 TMEM109 TMEM168 TMEM183A TMEM184C TMEM237 TMEM245 TMEM35B TMEM43 TMEM67 TMSB15B TMSB4X TNFAIP3 TNFRSF19 TNFRSF25 TNFSF12 TNNC1 TNNT1 TNNT2 TNRC6A TNRC6B TNS1 TNS4 TOB2 TOM1L2 TOP6BL TP53I11 TPD52L1 TPPP TPSB2 TRAK1 TRAK2 TRAPPC12 TRAPPC6A TRIM35 TRIM4 TRIM47 TRIM56 TRIM65 TRIM8 TRMT13 TSC22D1 TSC22D3 TSHZ1 TSKU TSPAN7 TSPAN8 TSPYL2 TTC21B TTC38 TTC5 TUB TUBA1A TULP3 TULP4 TUT4 TXNIP TYSND1 UBE3A UBN2 UBR2 UBR4 UBTD2 UGT3A2 URGCP USF3 USP12 USP31 USP40 USP47 USP54 USPL1 UST UTRN VAMP4 VAPA VCAN VGLL3 VIM VPS13B VPS13C VPS26B VPS36 VSIG10 VWA5A WBP2 WDR33 WEE1 WFS1 WLS WNK1 WNT2 WNT7B XG XPC XRN1 XYLT1 YAP1 YBX3 ZBTB1 ZBTB16 ZBTB20 ZBTB33 ZBTB38 ZBTB4 ZBTB44 ZC3H4 ZC3H7B ZCCHC14 ZCCHC24 ZDHHC3 ZDHHC7 ZDHHC9 ZFP30 ZFP36L1 ZFP36L2 ZFTRAF1 ZFYVE21 ZKSCAN1 ZNF12 ZNF14 ZNF140 ZNF141 ZNF160 ZNF211 ZNF260 ZNF273 ZNF274 ZNF276 ZNF281 ZNF292 ZNF3 ZNF302 ZNF32 ZNF320 ZNF331 ZNF33A ZNF33B ZNF347 ZNF358 ZNF395 ZNF415 ZNF43 ZNF439 ZNF461 ZNF486 ZNF487 ZNF493 ZNF519 ZNF528 ZNF544 ZNF549 ZNF566 ZNF573 ZNF587 ZNF599 ZNF609 ZNF621 ZNF626 ZNF652 ZNF66 ZNF677 ZNF691 ZNF703 ZNF704 ZNF706 ZNF718 ZNF765 ZNF766 ZNF83 ZNF862 ZNF880 ZNF91 ZSCAN18 ZXDB ZXDC ZYG11B
Column: srep22745-s5.xls-e-Table_S4_Analysis_of_downregulated_genes_from_the_group-wise_comparison_of_PLvsC_with_DAVID
Caption: Supplementary dataset 4

Genes (838): ABCA5 ABCA6 ABHD6 ABI3BP ACKR1 ACKR3 ACSS1 ACTR1B ACVR2A ADAM33 ADD3 ADGRA2 ADGRG6 ADNP ADNP2 AEBP1 AFF1 AGR3 AHR AIF1L AKAP13 ANGPTL1 ANGPTL5 ANK2 ANKH ANKIB1 ANKRD10 ANKRD33B ANKRD36 ANKRD50 ANO1 ANO6 ANO9 ANP32A ANTXR1 AP1B1 AP2B1 APCDD1 APOC4 APOD APOOL APPBP2 ARHGAP12 ARHGAP19 ARHGAP26 ARHGEF10 ARHGEF28 ARHGEF7 ARID1A ARID1B ARL4D ARL6IP5 ARL6IP6 ARMC10 ARMCX1 ATF7 ATG12 ATP13A5 ATP2B1 ATP2B4 ATP6AP1 ATRN ATXN1 ATXN7 BACH1 BAP1 BCL11A BCL11B BGN BHLHE41 BMPR2 BRF2 BRI3 BRWD3 BTN3A1 C14orf132 C1QTNF9B C1RL C3 C5orf46 CA12 CA13 CACNA1H CACNB1 CAMK2G CAPN11 CASC3 CBFA2T2 CBX5 CBX6 CBX7 CCDC80 CCL27 CD109 CD1A CD207 CD248 CD59 CD63 CDC42BPA CDCA7L CDHR1 CDK2 CDK6 CDON CELF1 CELF2 CENPB CFAP44 CFD CFH CHD3 CHD9 CHP2 CHSY1 CIC CIRBP CKB CLDN1 CLDN23 CLDN8 CLEC2A CLEC3B CLOCK CLSTN1 CMTM4 CNGA1 CNIH4 CNPY4 CNTROB COG5 COL12A1 COL14A1 COL17A1 COL1A1 COL1A2 COL21A1 COL27A1 COL3A1 COL5A1 COL5A3 COL6A1 COL6A2 CPQ CREB1 CREB5 CREBL2 CREBZF CRIM1 CRIP1 CRIP2 CROCC CRTAP CRTC3 CSF1R CTBP2 CTPS2 CTSF CTSK CUL4B CXADR CXCL14 CYB561A3 CYB5B CYBC1 CYBRD1 CYP26B1 CYP2J2 CYP39A1 CYP3A5 CYP4B1 CYP4F12 DCAF4 DCAKD DCBLD2 DCN DCUN1D1 DDX11 DDX17 DDX5 DDX51 DEF8 DEFA6 DHX15 DIRAS2 DIRAS3 DKK2 DKK3 DLG2 DMD DMTN DNAJC24 DNAJC27 DNM1 DNMBP DPT DSE DST DSTYK ECM2 EDEM2 EDIL3 EEF2 EEF2K EFNA3 EFNA5 EGFR EHD2 EID1 ELK4 EMC1 EMX2 EP400 EPB41L2 EPB41L4B EPHB6 ERBB4 ESYT2 ETNK1 ETV5 ETV7 EVI5 F10 FAM156A FAM234B FAM3C FAT2 FBL FBLN1 FBLN5 FBXL16 FBXL3 FBXO11 FBXO31 FBXO32 FBXO44 FBXW2 FBXW7 FCGRT FGFBP2 FGFR3 FGL2 FHIP1B FIBIN FIZ1 FKBP9 FLRT3 FMOD FOXJ2 FOXN3 FOXO1 FOXQ1 FPGT FRMD4A FUT8 GAL3ST4 GALK2 GAN GAS6 GATA3 GDPD2 GEMIN4 GFRA1 GGA2 GJB4 GLG1 GLI3 GLMP GLT8D2 GNB4 GPC1 GPC2 GPM6B GPR155 GPRC5C GSTA3 GSTM1 GSTM2 GSTM3 GSTM5 GSTT1 GTF3C1 GUK1 H1-10 HAUS7 HECTD4 HELZ HERC3 HERPUD2 HGSNAT HIF1AN HIVEP2 HIVEP3 HLA-DRB1 HLA-DRB5 HLF HMGB1 HMGN3 HNRNPD HNRNPDL HNRNPF HNRNPUL1 HOPX HS1BP3 HSD17B13 HSPA1L ID3 ID4 IFT122 IGF1R IGSF8 IKZF2 IL11RA IL17RE IL1RAP IL20RA IL33 INO80B INSR IRAK4 IRF2BP2 IRX3 ISLR ITM2A ITM2C ITPR2 ITPRIPL2 JADE2 JAG1 JAG2 JAK1 JAM3 JDP2 JRK JRKL JUND KANK1 KCNJ13 KCTD12 KCTD18 KCTD20 KDM3B KDM5A KIT KLF11 KLF13 KLF2 KLF4 KLF5 KLF6 KLF8 KLF9 KLHDC10 KLHL24 KLHL42 KLHL8 KLK1 KREMEN2 KRT15 KRT31 KRT77 LAMA3 LAMA5 LAMB1 LAMB2 LAMB4 LAMC1 LAMC2 LARS1 LASP1 LBH LDAF1 LDB1 LDLRAD3 LENG9 LFNG LGI3 LGR4 LIMA1 LIMD1 LMCD1 LNPK LRIG1 LRP4 LSP1 LTBP4 LUC7L2 LY6K LY86 LYNX1 LYPD6B LYSMD4 MAF MAFB MAGED1 MAMDC2 MAML2 MAN1A1 MAN2A1 MAN2A2 MAP3K14 MAPKBP1 MAPRE3 MAT1A MBNL2 MCF2L MDM4 MECP2 MEF2A MEGF6 MEGF9 MET MFAP4 MFSD8 MIA MIGA1 MITF MKLN1 MLXIP MMP14 MMP19 MMP2 MMP28 MOSPD2 MPHOSPH8 MRC2 MRPL19 MRPL30 MSMB MT1G MT1H MT1X MT4 MXD4 MXRA5 MXRA7 MXRA8 MYADM MYCL NAALADL2 NAB1 NCOA4 NCOR2 NDE1 NEK11 NEO1 NEURL1B NEUROD2 NFAT5 NFATC3 NFIA NFIB NFIC NFIX NID1 NINJ1 NINJ2 NIPAL1 NIPAL3 NME3 NOP53 NOTCH3 NPTN NR1D1 NR1I3 NR2C2 NR3C1 NRM NRN1 NTM NTRK2 NUAK1 NUBP2 NUMA1 NVL ODF2 OLFM2 OLFML1 OLFML2A OLFML3 OMD ORAI1 ORAI3 P4HTM PAG1 PAK2 PAMR1 PAN3 PCDH7 PCGF5 PCM1 PCSK2 PDE4DIP PDGFRA PDGFRB PDGFRL PDK1 PER1 PER3 PHC2 PHC3 PHF10 PHF20L1 PHF3 PHIP PIK3IP1 PIP4K2B PJA2 PLAC1 PLEKHG5 PLLP PLXNA2 PMEPA1 PNRC1 POGK POGZ POSTN PPARA PPP1R12A PPP1R13L PPP1R16A PPP2R5C PRELP PREPL PRKCB PRKD3 PSCA PSD3 PTER PTP4A2 PTPN14 PTPN21 PTPN3 PTPN6 PTPRS PTPRU PURA QSOX2 RABGAP1L RAD54L2 RAI14 RASAL2 RAVER1 RBBP4 RBBP7 RBL2 RBM26 RBM33 RBM4 RBM41 RBMX RBPJ RCN3 REEP3 RELL1 RERE RETREG1 RETREG2 RFX2 RGMB RHEBL1 RHOB RHOBTB3 RHOC RIPK1 RNF141 RNF24 RNF4 RNPS1 ROR2 RORA RORC RPL10 RPL12 RPL13 RPL15 RPL18 RPL3 RPL30 RPL36A RPL7 RPL8 RPL9 RPLP1 RPLP2 RPS11 RPS20 RPS23 RPS3A RPS4X RRAS RRP1B RTCA RXRA RYBP S100A3 SAP30L SCARA3 SCARA5 SCARB2 SCEL SDC2 SELENOI SENP6 SEPTIN10 SETX SFXN3 SGCA SGCE SH3RF2 SIK1 SKI SLC12A2 SLC12A7 SLC16A5 SLC18A2 SLC22A5 SLC26A2 SLC27A1 SLC27A3 SLC29A1 SLC2A4RG SLC35F6 SLC38A1 SLC47A1 SLC48A1 SLC66A3 SLC68A1 SLC6A6 SLCO2A1 SLCO3A1 SLITRK6 SMAD1 SMAD2 SMAD3 SMAD4 SMAD5 SMARCD1 SMC5 SMG1 SMIM14 SNRK SNRNP70 SNTB2 SNX1 SNX13 SNX18 SNX24 SOS2 SOX4 SOX6 SP3 SPAG1 SPATA13 SPON1 SPON2 SPOP SPSB1 SREBF2 SRGAP2 SRGAP3 SRPK2 SRRM2 SSPN ST6GAL1 ST6GALNAC2 ST7L STARD13 STK17B SUDS3 SUMO3 SUN1 SUZ12 SYNCRIP SYNE1 SYNE2 SYT8 TACC1 TACC2 TAF3 TANC1 TBC1D4 TBC1D5 TBL1X TBL1XR1 TCEAL1 TCF12 TCF3 TCF4 TCF7L2 TCTN2 TEF TFDP2 TGFBI TGIF1 TGOLN2 THAP12 TINCR TLE4 TLE5 TM7SF3 TM9SF3 TMEM109 TMEM168 TMEM183A TMEM184C TMEM245 TMEM43 TMEM67 TMSB15B TMSB4X TNFRSF19 TNFRSF25 TNRC6B TNS1 TNS4 TPSB2 TRIM35 TRIM4 TRIM47 TRIM56 TRIM65 TRIM8 TRMT13 TSC22D1 TSHZ1 TSKU TSPAN7 TSPAN8 TTC21B TTC5 TUBA1A TULP4 TYSND1 UBE3A UBR2 UBR4 UGT3A2 USP12 USP31 USP40 USP47 USP54 USPL1 UST UTRN VAMP4 VCAN VGLL3 VIM VPS13B VPS26B VSIG10 WDR33 WEE1 WLS WNK1 XG XYLT1 YAP1 YBX3 ZBTB1 ZBTB16 ZBTB20 ZBTB33 ZBTB38 ZBTB4 ZBTB44 ZC3H4 ZC3H7B ZCCHC14 ZCCHC24 ZDHHC3 ZDHHC7 ZDHHC9 ZFP30 ZFP36L1 ZFP36L2 ZFTRAF1 ZFYVE21 ZKSCAN1 ZNF12 ZNF14 ZNF140 ZNF141 ZNF160 ZNF211 ZNF260 ZNF273 ZNF274 ZNF276 ZNF281 ZNF292 ZNF3 ZNF302 ZNF32 ZNF320 ZNF331 ZNF33A ZNF33B ZNF347 ZNF358 ZNF395 ZNF415 ZNF43 ZNF439 ZNF461 ZNF486 ZNF493 ZNF519 ZNF528 ZNF544 ZNF549 ZNF566 ZNF573 ZNF587 ZNF599 ZNF609 ZNF621 ZNF626 ZNF652 ZNF66 ZNF677 ZNF691 ZNF703 ZNF704 ZNF706 ZNF718 ZNF765 ZNF766 ZNF83 ZNF862 ZNF880 ZNF91 ZSCAN18 ZXDB ZXDC ZYG11B
Column: srep22745-s5.xls-e-Unnamed_30
Caption: Supplementary dataset 4

Paper: PMC4792137 (part 5 of 7)
